Paper: PMC11429563
Source: Rummagene, which extracts columns of genes from supplementary tables. Genes are given as human symbols even where the study used another organism, and not in the table's order.

Column: cells-13-01595.nxml-Table_1-Name
Genes (5): TNFAIP6, IFNG, TNFRSF25, FLT1, ADAM12
